Source: Rummagene, which extracts columns of genes from supplementary tables. Genes are given as human symbols even where the study used another organism, and not in the table's order.

Genes (520): ACTA2, ACVR2A, ADA, ADAM12, ADARB1, ADH4, AFDN, AHR, AICDA, AKT3, ALDH7A1, ALKBH2, ANGPT2, ANKRD22, APLNR, APOA4, AR, AREG, ARG1, ARID1B, ARNT2, ASNS, ATF3, ATG10, ATG16L1, ATM, ATP2A2, ATRX, AXIN1, AXIN2, AXL, B2M, BAG1, BAMBI, BATF3, BAX, BCL10, BCL2, BCL2A1, BCL6B, BHLHE40, BLM, BMI1, BMP2, BMP4, BMP5, BMPR1B, BNIP3L, BRCA1, BST2, C1R, C1S, C2, C3, C4BPA, C5AR1, CACNB3, CALHM6, CAMP, CARD9, CASP10, CASP3, CASP4, CASP8, CBL, CCL19, CCL23, CCL27, CCND1, CCND3, CCNE2, CCR1, CD164, CD200, CD24, CD276, CD320, CD4, CD47, CD48, CD53, CD55, CD59, CD63, CD80, CD86, CD9, CDC6, CDC7, CDH11, CDH5, CDK2, CDKN2D, CEACAM1, CFI, CGN, CHEK2, CIC, CLDN3, CLDN7, CLU, COL1A1, COL1A2, COL27A1, COL4A6, COL5A1, COL5A2, COL6A3, COX4I1, COX5B, CPSF7, CREB1, CREB5, CRHR2, CRIP1, CSF1R, CSF2, CSF2RB, CSF3, CTNNB1, CTSH, CTSS, CX3CL1, CXADR, CXCL10, CXCL14, CXCR2, CYBB, DCN, DCT, DDR1, DDX5, DEPTOR, DLL1, DSE, DST, DTX1, DTX3L, DUOX1, DUSP1, DUSP5, E2F5, EGFR, EIF2AK2, ELF3, ELMO1, EMILIN2, ENTPD1, EPHA1, EPHA2, EPSTI1, ERBB2, ERBB3, ERG, ETS2, ETV1, EYA1, F2RL1, FANCE, FAP, FAT1, FBLN1, FBP1, FBXW11, FCER1G, FCER2, FCGR2B, FEZ1, FGF13, FGFR1, FGFR2, FGFR3, FLT3LG, FN1, FOXC1, FOXM1, FOXO1, FOXO3, FUT4, FYN, FZD1, FZD2, FZD3, FZD4, FZD7, FZD8, G6PD, GABPA, GAS1, GBP1, GBP5, GDA, GFAP, GNAQ, GNG12, GNLY, GOT1, GPC4, GPD1L, GPI, GPSM3, GPX1, GRB7, GTF3C1, GUSB, HACD2, HCST, HDAC1, HDAC4, HERC6, HIF1A, HK1, HPGD, HSPA2, ICAM4, ID4, IDH1, IFI35, IFIH1, IFIT3, IFNAR2, IFNK, IHH, IL12RB2, IL13RA1, IL16, IL17B, IL18, IL19, IL1R1, IL1R2, IL20RB, IL23A, IL33, IL34, IL36R, IL5RA, IL6, INHBA, INHBB, INPPL1, IRAK4, IRF3, IRF9, ISG15, ITGA7, ITGA9, JADE1, JAK2, JAK3, JAM3, JUN, KAT2B, KCNJ15, KDM1A, KDM5C, KIF2C, KIT, KITLG, KLF4, KLF5, KLRK1, KMT2D, KRAS, KRT14, KRT17, KYAT1, L1CAM, LAMB4, LAMP1, LCP1, LGALS1, LGALS9, LIFR, LRP1, LRP5, LRP6, LTBP1, LTBR, LY9, LYZ, MAP2K1, MAP2K2, MAP2K4, MAP2K6, MAP3K1, MAP3K14, MAP3K7, MAP3K8, MAP4K2, MAPK1, MAPK8, MAPK9, MAPKAPK2, MCL1, MED12, MEFV, MERTK, MET, MFGE8, MLLT3, MMP14, MMP2, MMP7, MRE11, MRM2, MRPS5, MSRB2, MTSS1, MUC4, MX1, MYC, MYL9, NASP, NDC80, NDUFA2, NDUFB10, NDUFB7, NECTIN2, NF2, NFATC1, NFATC2, NFE2L2, NFIL3, NFKB2, NFKBIZ, NID2, NKD1, NLRC5, NODAL, NOG, NOTCH2, NOTCH3, NR4A1, NRP1, NUF2, OAS1, OAS2, OAS3, OASL, OAT, OLFML2B, ORC6, PALMD, PARP12, PBX1, PCK2, PDGFA, PDGFB, PDGFRB, PDK1, PDPN, PDZK1IP1, PEBP1, PECAM1, PGR, PHETA2, PHF6, PIK3C2B, PIK3C2G, PIK3CA, PIK3CB, PIK3CD, PIK3CG, PIK3R2, PLA2G4E, PLA2G4F, PLAU, PLCB4, PLCG2, PLEKHG6, PMEL, PML, PNOC, POLE2, POLR2A, PPARA, PPARGC1B, PPL, PPP2CB, PPP2R1A, PPP3CC, PPP3R1, PRDM1, PRKAR2B, PRKCB, PRKCD, PRRX1, PSMB10, PSPH, PTGES, PTGS1, PTPRC, PUM1, PYCR1, PYCR2, RAC2, RAD21, RAD51, RANBP2, RASAL1, RCN3, REL, REPS1, RHOC, RIGI, RIMKLA, RIN1, RIPK2, ROBO4, ROR2, RPL13A, RPL23, RPL7A, RPS27A, RPTOR, RUNX1T1, RUNX2, RXRA, RYBP, S100A4, S100A6, S1PR1, SAA1, SAMSN1, SBNO2, SCAP, SELE, SELL, SELP, SERINC2, SERINC5, SERPINA1, SERPINE2, SERPING1, SERPINH1, SFRP4, SHC3, SIRPA, SIX1, SLC16A3, SLC2A1, SLC39A6, SLC7A5, SMAD3, SMARCA4, SOCS3, SOD1, SOX15, SPHK1, SPP1, SPRED1, SPRY2, SRD5A2, SREBF1, ST6GAL1, STAG2, STAT1, STAT2, STAT6, STK11IP, SUV39H2, TAB1, TAFAZZIN, TAGLN, TAP2, TAPBP, TEAD1, TEAD2, TEAD3, TGFB1, TGFB2, TGFB3, TGFBI, TGFBR1, TGFBR3, THY1, TIAM1, TICAM1, TLR3, TLR5, TLR7, TMEM45B, TMEM97, TMT1A, TNC, TNFRSF11B, TNFRSF13C, TNFRSF1A, TNFRSF4, TNFSF12, TNKS, TPM1, TPM2, TRAF6, TRAF7, TSC2, TSPAN7, TSPYL5, TXN2, TYR, TYROBP, UBB, UBC, UBE2T, UQCR10, UQCR11, USP18, VCAM1, VCAN, VEGFB, VSIG2, VSIR, WDR76, WIPF1, XPA, YTHDF2, ZBTB16, ZFP36L1, ZNF205
Column: MC-64-1415-s002.docx-0-Surface_Cancer_vs_Normal

Paper: PMC12370000
